Source: Rummagene, which extracts columns of genes from supplementary tables. Genes are given as human symbols even where the study used another organism, and not in the table's order.

Genes (11): KDR, TET2, ENG, SMAD9, GGCX, ABCC8, SMAD1, ATP13A3, EIF2AK4, BMPR2, ACVRL1
Column: 246_2025_Article_3847.nxml-Table_1-Gene; 246_2025_Article_3847.nxml-Table_2-Gene

Genes (19): ABCC8, CAV1, EIF2AK4, ATP13A3, TET2, SOX17, ACVRL1, SMAD1, BMPR2, TBX4, ENG, KCNK3, GGCX, GDF2, SMAD9, AQP1, KLK1, SMAD4, KDR
Column: 246_2025_3847_MOESM1_ESM.docx-0-Gene

Paper: PMC12855241
